Source: Rummagene, which extracts columns of genes from supplementary tables. Genes are given as human symbols even where the study used another organism, and not in the table's order.

Genes (2385): RAD52 ADAMTS1 FGF12 POLR3C TCIRG1 MLLT3 SLC5A4 COA8 PUS10 CCDC50 NPIPB4 TRIM25 DOCK6 ADAM15 LPAR6 PIK3C2A CEACAM1 PPWD1 CMPK2 LSG1 MEF2A NOS3 CRACDL GABARAPL2 ROBO3 HLA-E WWP2 DIP2A MPPE1 ETS1 BTN2A1 ZNF24 TTC33 OSMR ZHX3 GIMAP4 DDX60 SPTLC2 NIPA2 SIAH1 FLOT2 GIMAP5 ELK3 SGCE ACVRL1 SEC62 PRPF3 MAP7D1 ZNF224 ICA1L COMMD2 IRF2BP2 SHLD1 SPTAN1 RRP15 GFM1 ARK2N IFI27 CASKIN2 CDC123 COG4 AHCTF1 NSUN4 MERTK RB1 PXDC1 EPB41L4A HIVEP1 CRBN SLC35G2 TOMM7 KLHL3 ARGLU1 CASP3 CLEC3B VASH1 TRDN SENP7 SPRY1 QTRT2 LMBR1 PTGIS ADSS2 SMARCA2 ZFYVE28 N4BP1 VPS37B PGK1 EGLN1 RPS27A DNAJA1 BABAM2 DPP8 SPARCL1 IPO8 THSD4 ATF6 IARS2 VPS26C EIF2S2 TACR1 UBE2B TSPAN9 EFCAB14 GATAD2B CRAMP1 PDE4D RIN3 GPAT4 SLC1A1 HACE1 PSME3IP1 SOX18 NOTCH4 ZNF430 MTA1 MAP3K3 RPS16 PPM1H SMG1 PTPRR KPNA4 PSMB1 MT-ND5 PPP1R13B PKN1 MRPS18C TMEM50A STK10 CTDSP1 NR2C2 G2E3 ERO1A PLOD3 LIMK2 SNU13 SPNS2 SEC24B CNOT8 CNKSR3 CNTNAP3 TMSB10 EEF1D TTC13 ATP2A3 ARHGAP4 KDM6A NEK7 ZCCHC2 BAIAP2L1 LNX1 PRKCH CCDC3 RPLP1 KLF3 EZH1 MFAP3 NINJ2 SLC25A26 SH3GLB1 AP2A2 BTG2 EXT1 STRN STAT5A ADGRF5 HES4 BTBD7 CA5B BBIP1 RTCA GPBP1L1 DRAM1 KNOP1 CRK CD2AP GET1 CCNL1 ASS1 NUDT6 SECISBP2 TDRD7 EMP3 IRF9 GALNT18 EMCN FAM241A KANK3 KLHDC2 TDG CDH5 SMARCE1 SYNE1 MTPN ZNF277 NCEH1 EIF3H PSMC1 PPP3CA ASAP2 CD46 C2CD3 BNIP2 RPE RECQL FANCL HEATR1 ZDHHC6 TOP1 FNIP2 ASAP1 INSYN2A SFXN3 ZNF808 CNOT1 SLC30A6 WDPCP GPATCH11 GNL1 ZNG1E TMEM248 RPL31 MGST2 PKN3 SFI1 MARCHF5 SYNPO ZNF43 EXOC6B TRIM13 RREB1 IFI6 RPS3A TRIM56 PAPSS2 UBAC2 PPP2R2A MTURN RALGAPA2 SLC35H1 ZNFX1 KLHL20 CCN2 ERF CTNNBL1 APOL3 LRCH1 CERK LTA4H SLC24A1 LRIG1 HLA-DMB VEGFC FPGS ANKRD28 IRF2 ATG14 RFC1 ATP7A TM9SF3 MT-ND3 TMEM178A RNF220 CACHD1 ARHGAP23 ARHGEF1 RBL2 RPL35A FBXO34 CHD1 UIMC1 PLOD2 BST2 KCMF1 MYO1H FBLN2 DCUN1D5 RIGI ADIPOR2 MTMR6 HLA-DMA NT5C3A TSPAN14 SLC60A1 IL10RB NAV1 RFX3 SCAMP1 ST6GALNAC3 NEDD9 UTRN MOSMO GCNT1 PDE6D CXCL2 CMIP SERF2 ATP5PF TOX4 ATP10D WDR33 ZC3H8 PES1 KMT2E RCBTB2 EFNA1 TRAPPC9 TEFM SSBP1 PIK3R3 DDX5 TMC7 RPLP0 PDCD6IP TRIM5 FLT1 MAP3K14 AK3 CHN1 RNF213 RFC3 BACE2 PLD1 RABL3 MCMBP ORC2 HOMER2 SFT2D2 MRPL1 HLA-C CX3CL1 IFT140 FAM120B TSPAN18 RPN1 HLA-DQB1 LCN6 PRKD2 RGP1 ZNF160 CEP135 CXCL12 FANCM RHOC ADAMTS6 HTR4 MMP24 UBE2G1 ARF1 ZNF423 C19orf25 EPAS1 MINK1 MTX2 PUS7L GTF3C2 WWTR1 PML WNK1 DPY19L4 ST8SIA6 MGST3 TNFRSF10A JAG1 PCSK5 AVL9 GNG5 PDCD2 HSPB1 TMSB4X FAM91A1 SPECC1 PSMD12 MGMT MPZL2 EMP2 TBK1 TNFSF10 SASH1 AOPEP MRPS21 NSMCE4A FAT4 ADAMTS9 SCML1 REC114 LTC4S RRN3 NELFA RFX7 CIAO1 APP AP3M1 FMO5 CCM2L ABCB9 GOLPH3 ACSL5 RNASEK CALN1 PARP9 ARHGAP26 VSIR RAB4B ITPRID2 SPATA6L PPP1R10 PTOV1 MAMLD1 LSR RASIP1 MIB1 PFDN5 POLR1D LSM8 TAF1C GARRE1 EHD2 PITPNC1 TOPBP1 SYNJ2BP MOB1A STX6 ZNF276 SLC12A9 PPP2R1B TYW5 CYB5R3 CHIC2 LOXL2 FAM111A RANBP10 CEP68 NME3 SEMA6A MGP XRCC4 SCHIP1 LRRC49 PLS3 ARAP3 BTN3A1 MYO1D HSF1 AAK1 ZNF680 ENY2 RAB5C FAR2 CFAP161 ZNF611 RYR3 POMGNT1 RNF10 TTI2 TMBIM1 ERGIC2 ULK1 CD34 MARCHF7 RPL13 SOX7 EPSTI1 PTMA POLK UBA6 CASP7 ZNF562 PTPRB SEC22C DPP7 RPL29 FAN1 MCFD2 ELF1 SHFL PPP5C CDC73 TBC1D1 ADARB1 BTBD10 PGGT1B KPNB1 SLC10A7 RPL18A BRD7 CD9 HNRNPF RPL34 PIK3R4 CLDN5 ATP6V1D BCL2L14 CARS1 RHD MT-CO1 RNF168 PIBF1 STRBP HLA-DRA RPS15 POSTN WARS1 KBTBD2 DOCK9 ERAP2 B2M RTF2 BAZ2B NCOA3 CST3 OS9 DNAJB4 CTNND1 SIN3A ZC3HAV1 UPF2 ARRDC3 CYREN ESYT1 TDRD10 FAM177A1 BTD CDYL PALM2AKAP2 SDCBP EIF4G1 NLK IRAK2 PRXL2A DTNBP1 UCHL5 UFD1 CD93 MYH9 XKR6 CDC42SE2 SDAD1 RPL13A HSD17B11 SNRNP200 PSIP1 EFCAB11 TNPO1 IFI44L CASP4 CADPS2 PREX2 ZNF407 SMAP1 FRG1 RGL2 TTF1 PGRMC2 SUZ12 SNX3 SH2B3 SULF2 RCN1 CDC50A CNOT7 SAT1 ERICH1 IRAK4 CLCN3 CMPK1 RNH1 CAV1 YES1 TCEA2 NXN FCHO2 MGAT1 TARBP1 CPT1A DIAPH2 GIMAP8 FGF2 NMRAL1 ZCCHC10 TCF20 CRY1 LMTK2 PPIB TNFRSF14 TANC1 ENG GNA14 MPHOSPH10 SNW1 MX1 RNF111 TRNT1 CTBP2 HMCN2 PRDM4 GRIPAP1 ZNF789 FBLIM1 MTCH1 FZD4 ARPC3 SHOC2 TSC22D3 MYCT1 METTL21A PNKP KIF13B ZNF512 CCNT1 DHX32 CD99 MCUB DENND5A JAM2 KAT6A ATG12 TBC1D9 RNF19A DNAJC18 RBIS BTF3 ATP8A1 SLC48A1 IFITM1 RALB NPLOC4 MBD4 AGK CD55 ANO10 RPS19 ADCY4 IL3RA RPL26 LDB2 FABP4 ATF6B TMEM184C TTC19 SOX17 GCA IRF1 MTARC2 CCDC88C TMEM43 TNFRSF1A PPL JUNB SEMA3F PPM1F RPS5 PCDH1 PLPP1 LCA5L RPLP2 LRRC32 GATA2 RPL24 MT-CO3 FLI1 GLUL ARHGAP17 RNF14 SWAP70 ARFGEF2 DAP TMEM140 FBXW7 HSP90AB1 ID3 ZFAND3 EEF2K YEATS2 HABP4 KITLG IER2 ZNF841 RPGR ARHGEF15 SLC35B3 ECE1 STARD9 TNFRSF1B NUCB2 GIMAP7 EEF1G GIMAP6 RAPGEF3 LIN54 HLA-DPA1 TIPRL TRIM8 ANKMY1 FAM107A MET ADD1 CEMIP2 AGPAT3 PIK3C2B IFNAR1 FXYD5 GNAQ NPIPB5 NSL1 UBE2W ZNF875 NUDCD1 THUMPD2 CALCOCO2 WRNIP1 SLC16A14 PCDH12 CHLSN REX1BD ARL6IP1 ANGEL1 NOL10 AK2 CBL NCKAP1 HMGN1 UHMK1 DNAJC2 HEG1 RBM41 ELOC IDE EIF1 MITD1 KLF4 ZFP14 RESF1 PCDH11X PPM1D EIF2AK4 KRTCAP2 ENPP2 DNMT3A SIK2 CMTM8 SGK1 ZNF7 MX2 CD81 CTNNBIP1 NOS1AP INPP1 TIMP3 SEC11C SERPINE2 EPHB4 HDAC7 RPS6KA5 MANSC1 EYA3 FIP1L1 COPS8 GALNT15 TSC2 IL15RA SH3RF2 MTF2 GTF2A1 DOCK4 CFAP54 CTBS MSH2 RANBP2 TEK DUSP11 MCF2L GNB4 IPO9 RAPGEF4 TYK2 LUZP1 RIN2 LNPEP CTTNBP2NL SCARF1 JARID2 LY75 KSR1 TUBB ACOT13 CYLD XRCC6 ACAT1 NPTN CDV3 MIA3 ZSWIM7 ACAP2 PDCD10 SMURF2 MCTP1 RPL19 CCNYL1 HSPA5 TMA7 GBP3 C9orf72 KIN IFNGR1 NDUFA5 NFKBIA STK4 ATP6V1E1 ITSN2 TAF11 CRYBG1 HIVEP2 SUMO2 ATP5MC2 KDM3A ZBTB43 DNAJC1 PSMB9 FHIP2A STARD3NL GKAP1 VPS39 HSPBAP1 WNT2B CLEC1A ABCC1 LXN ZNF33A DGKZ ITGA9 SNRNP40 ARHGAP29 BMX ATP6V0A2 OSBP2 DNAJB14 FAM117B RAB14 ZNF345 ODR4 CCNY PLAA CYSTM1 ZNF251 WWC2 RPL22 RPS27 WHAMM GFOD1 TEAD4 PHF11 LBR DYRK1A CLOCK POR SORBS2 TXNIP CSNK1A1 LONP1 RPS7 RUNDC3B SYT1 ZSCAN18 GNAI3 LAMP1 FBXW5 MFHAS1 COMMD10 RO60 CGGBP1 KCTD10 PPP1R21 ANO6 SUMO1 ANXA3 ZFP36 SLC75A1 POLB PNKD GUK1 RELCH PSMD7 RPS21 CEBPZOS PODXL REL FRYL PRR12 HNRNPK GPS2 DENND2C APOL1 CRCP TMEM164 PHTF2 TMCO1 JUND GIPC2 PHF10 CDC42 CIITA CENPC ANP32A SNRPA1 TSEN15 CNOT9 UBXN1 PTGDR HYAL1 E2F3 GAPDH PLA2G4C EVA1C ATP1B3 NEDD1 SELENOS HLA-DPB1 PDIA3 PPP4R3A CHURC1 SMNDC1 NCBP3 SUN2 EXT2 MT-CYB PFDN1 EIF3M PDCD6 ATP8B1 ZNF585B BZW1 TM6SF1 ATRX MTHFD2L ZDHHC5 SMAD2 EMP1 TGOLN2 PRPF38A MAP4K3 TM4SF1 IL6ST SLC35A5 RPL12 GBE1 SLC35A3 RSAD2 SAMD9L PPP1R2 GINM1 MVP CDK6 CA8 TTC7A SUN1 PALS1 SMCHD1 RALGAPB AIMP1 CALM1 RPL28 MSL3 TRIR VPS13A CAPZA2 RPL10 EPHA4 UBN1 RNF8 SYBU DACH1 RPL32 ZNF274 STK38L GBP4 PEX26 EOGT ALS2CL HERC6 CEBPZ FBXW2 HOXD3 AFG2A CPD CCT6A PIK3CB DUSP1 TRIM44 ALG13 TSLIG2 RPL39 ECSCR ABR ATAD5 NUP214 SLK PGCKA1 ILF3 ANXA7 CALR TRAM1 RPS9 TJP2 NRROS MIA2 RPL4 NDUFAF7 ANO2 RPL18 SLFN5 IFIT3 TMEM59 FLII HSPG2 XIAP TRAPPC13 RILPL2 ELF2 CCDC85C TUBA1B PKN2 NIN SIRT5 PLEKHM1 HECW2 SH2D3C DDX18 RNF125 WDR44 LYPLA1 SLC9D1 CPXM2 EGFL8 PPP1R16B PLXND1 GLUD1 CTSO SHISA5 ITM2B MAP3K11 DPYSL2 CHKB AP2B1 RPL15 DDIT4 DLL4 MYOF HMCN1 RPS12 B3GALNT1 FN1 RPA3 ADGRL1 SPCS2 GRB2 DDX3Y MRPL16 LARP4B LHFPL5 EFNB2 CTPS2 ZNF736 TMOD3 IFITM2 ABCD4 METTL4 FNTA TMBIM6 DGKH VCP DUSP16 RACK1 XPR1 NOL7 SETX RPS23 NPDC1 ZNF551 THUMPD1 FZD6 RIPOR1 CTSH WIPF3 EIF3K HNRNPA3 AGPAT4 FKBP1A TCP1 AP3M2 CAPZA1 MTIF3 RPL37 CDK10 GNG11 RPL23A CYYR1 TRAPPC10 USP6NL SHE TRIM2 AKR1C3 TMEM179B SNX14 TMEM47 ADGRA2 RDX CANX PITPNB MVB12B TULP4 PTPRM GNA13 ACTR2 ITPKB B4GALT1 CLIC5 GASK1B LRRC8A KDM4A PCYT1A MBD1 CCDC178 EIF4A1 NFAT5 CD200 MOV10 CASD1 PDE9A PRDM5 OAS3 RPS26 ACTN4 MAP3K1 NAA20 HSD17B12 MSH6 WDR25 RRAGB EPHA3 TIE1 LIPA SRFBP1 IGFBP3 DNAJC3 BEND7 SPDYE3 HNRNPD IWS1 FCHSD2 LYST NHLRC3 BMPR2 HDGFL3 RPS8 PRRG1 POMP RAMP2 SH3BGRL2 OGA ANGPT2 CPEB4 CWF19L1 DCAF15 GRIK4 TBCD PPA2 RPL7 YWHAB LMO2 MED21 ZNF44 BBX PEX3 MYEF2 TTL GTF3C3 FGD4 HIF1A HEXD DCUN1D2 THSD1 TBC1D8 ASCC2 CCNC TBP MLLT6 SYPL1 ARHGAP27 BTBD1 DLGAP1 MAX HLA-DQA1 SERBP1 SPSB3 CEP112 FBXO38 CRIP2 EIF2A EEF1B2 EDF1 GBP1 PGM5 COP1 R3HCC1L SPCS3 NFIB ILK GSE1 ZNF322 EIF3D BLCAP RPL36A CHMP3 ILRUN LMCD1 RPL7A BCR TSNAX HSPA12B FAM219A PTPN14 NUDT9 SHB TBC1D15 MOGS ERAP1 MT-ND4 ATL2 MMRN2 INKA2 LAMA3 TMBIM4 LAMA5 ASH2L DNAJC17 NDRG4 STXBP1 NUB1 CBX3 BROX GIT1 GPD1L DCUN1D3 PMPCB TMEM44 AK9 DAB2IP RBM34 TOX2 TPR RAC1 CFAP36 RPL38 LIMS2 PITPNA NDRG1 PELI1 IGFBP4 CSNK1G3 SRSF10 CLDN14 PTPRG RPS25 APOLD1 CFI RPS29 PHACTR4 TMEM131 CD320 GRB10 AGPAT5 NME9 GART ELMO1 GBP2 KLF11 ING4 NACA SOS1 UBE2Q2 RBCK1 YBX1 GCH1 ERG CLU RAB12 LMNA FBXO31 HYCC2 WDR36 ZNF100 ADGRG1 AGTPBP1 ZDHHC20 HK1 NAA60 ARHGAP31 ARHGEF37 RPS13 CD59 VTI1A TCF12 DOP1B KDM1B KMT5A TYMP CAPNS1 ARHGEF3 SMIM12 DENND3 ROBO4 SAV1 HEATR5B SLFN12 ANKRD29 SYNJ1 PIR RAP2A GDI2 DENND4A IQGAP1 NDUFA9 BRD9 NUFIP2 ZBTB46 TMEM219 PITPNM2 XRN2 HBP1 ACO1 DUSP22 SLC30A7 CARD10 PSMA7 SLC25A29 GRB14 UBQLN1 TPO MT-CO2 TMEM181 RBM3 ITPR1 GUSB JADE2 SLC25A37 ZC3H15 KDR RAPGEF1 RPL35 VOPP1 C8orf33 BMS1 SGSM1 DDX10 HMGXB4 ZNF394 MACROH2A1 SLC16A3 HINT1 CNRIP1 ATG16L2 PCMTD1 OCIAD2 HIP1R DCTN5 SCRG1 OSTF1 PRDM16 ZNF766 SLC26A5 FGD5 AAGAB MAGI1 SMU1 ATN1 FUCA2 FNBP1L SMAD1 RPS6KA3 PDGFD ACACB HUS1 HECA KCNN3 WTAP SPATS2 NEIL1 CWF19L2 NES ZNF678 CC2D2B NOVA2 FABP5 RNPS1 MSRB3 CCNK CIMAP1B THOC1 SHQ1 ARL4A SH3BP5 PRKX LARP7 MAP3K13 ZNF790 HAT1 LGALS3 SCAMP3 GABARAPL1 RAVER2 BECN1 BCAR3 F11R DPP9 MSN NOD1 TRPM4 RIPOR2 NBDY STAU2 NUCB1 INPP5K PTBP1 RAB1A ATXN7L1 DTD1 RPL6 CASP10 PTK2 RALY SEC11A TMEM62 FASTKD1 SANBR DDOST EPB41 ARL15 LAP3 TMEM91 SRA1 CD58 CCDC186 NFATC2 HADHB CDC42EP3 MBNL1 RPL10A IRF3 H3-3B PRPF6 MESD SLF1 DGLUCY SOCS5 MICOS10 LPCAT2 MAST2 DPY19L1 MFSD8 PTPRK ATP6V0E1 FEZ2 CAST SCN11A CYB561 NPR1 RPL11 CLTA EIF3B TMCC3 PHACTR1 SNAP23 EML1 PLK2 CAVIN2 ENPP4 TMEM184B TRIM26 HIP1 USF3 SKAP2 MGLL CYB5D2 FUT8 RAPGEF2 TMEM273 SV2C RICTOR ST6GAL1 THBD MAST4 SLFN11 SERINC1 DCP2 TNFRSF10B ELOVL7 TIA1 RASGRF2 CYFIP1 CSGALNACT1 DDX60L DYNLT1 MSANTD2 RPS10 GAN SLCO4A1 WDR37 RPS6 WLS ELAPOR2 ABI1 H3-3A CPNE2 RPS14 KCTD12 TSHZ2 PLCB1 SIDT1 RASSF1 IFIT1 ARHGEF2 SLFN12L PDIA6 MIER1 NMRK1 STING1 CHRM3 MT-ATP8 TPT1 MECOM CRYBG3 REC8 JCAD TMEM204 FOXP1 TBX1 HIPK3 MRPS31 USP12 FUBP1 AKT3 EGFL7 TXNDC5 FMNL3 CGNL1 GPRC5B NFKBIZ FBXO33 OPTN TPM3 DIPK1B CYTH1 TPST2 ACER3 GFOD2 RPL27 ARFGEF3 ZFP91 GRAMD1A NKAIN2 STARD3 RASGRP3 TEX9 MACF1 ZNF395 PPP4R1 MPV17L MYO19 USP4 IFITM3 OLA1 USPL1 CPLX1 NGLY1 RGS12 GLYR1 LGALS8 RPS4X AFDN SPTLC3 ZNF107 SP100 TRIM22 SNCG DRC9 PLEKHG1 PHKB ADAR TM9SF2 SYN3 TMA16 XAF1 DDX23 TIMMDC1 HERC2 LMBR1L FAM135A PAPOLA CASZ1 PRPF18 EEF1A1 PRPF8 COG1 NEBL NASP CREB1 CAPN12 UPF3A SH3BP4 SCFD2 UBE2J1 SVIP DNAJC15 ST3GAL1 BHLHE40 MLKL RLIM TSPAN7 KCNMB3 TCOF1 GBA2 IGBP1 DUSP18 USHBP1 CCSER1 RIOX2 SCLT1 MMP16 CLIC2 PDLIM1 PARP12 ZNF586 EHD4 CFAP97 MTUS1 SRGN GALNT13 SERPINB1 SMAD7 ARL6IP5 TMPO STX17 TNFRSF10D TSHZ1 PRELID2 ZDHHC2 PKIG HDAC8 EXOC2 WWC3 CDIP1 CNDP2 BRI3 MRRF NPHP1 TGFB1 VPS51 GNL3L GNAS HLA-DRB5 CCDC47 DGKE WBP2 AZIN1 MCTS1 WDFY3 PLCB4 GABRP STX12 IFI44 TGM2 CP SH3BP2 SLCO3A1 FAM174B NCALD PIEZO1 YTHDC1 ARMH4 SAE1 RNF4 SMC6 NCOR1 KLRG1 TMEM165 SETD3 ASL RBMS2 RPL14 PDZD2 SMAD3 ACOT9 LIMCH1 RGS3 FLNB TPD52 RHOA ABLIM1 STOM CASP2 RAPGEF5 SLC6A6 ICAM2 SMC4 DTX3L RPL23 GMDS GNS DCTN6 NARF MT-ND6 VCF1 CHFR NCK1 PABPC1 ST3GAL2 RASSF3 HLA-B MRPL20 PEX13 GSN ZNRF1 HPCAL1 PNPT1 RNF2 TECPR1 YIPF4 MAGT1 CALCRL RPL3 ITGA10 RANBP17 CDC37 TLK1 DENND11 MAPKBP1 ARPC1B CTR9 EIF2B1 RSBN1 CLEC14A ADGRL4 CSE1L SEL1L CNTNAP3B SPATA1 LRRFIP1 WDSUB1 NARS1 DAZAP2 DDX3X FOSL2 ZBTB38 MTM1 IL33 SLC12A6 KCNIP4 ABI2 DCAF1 DYSF ARID4A CAMTA1 PPP2R3C TMEM233 RPL5 SLC44A2 CD63 ZNF235 LONP2 RBM45 BCL2L1 PPP3R1 ZFP36L2 UBA52 MOB2 EIF4G2 SLC12A2 LPGAT1 SULF1 COPS5 RNF115 FYRD1 PLCG2 DHRS7B PPA1 ZDHHC14 STIM2 TCHP SOX13 RPL8 STAT3 STK17A OTUD4 TNIP1 NSUN3 PARVB CWC25 CNST ARPP19 BSG RPS20 GATAD2A RAPH1 STRADB LEPROT UBE2H ZNF83 GCNT2 MOB4 CDH13 PCDH11Y FKBP9 EEPD1 FILIP1 AIF1L PLAT RPL27A PIK3IP1 CEP57 PTBP3 GON4L PSMA6 TMEM168 HAPSTR1 EXD3 EXOSC8 CCT4 PTRH2 ESAM ZNF347 HSP90B1 HERC5 ESR2 IQCK GXYLT1 CDK17 HYAL2 PSME1 SEC14L1 DDX52 LRP6 CDK19 FBH1 POC1B ULK4 ZRSR2 ZNF814 ABCB1 ZDHHC13 PCGF2 IFNAR2 KLF2 CAVIN1 ZNF529 FAM120AOS SERP1 COMMD7 UBA5 PSMD13 AFF1 BTG1 HIF3A TDRP SLC20A1 ATP6AP2 ZMIZ2 RPF1 TAP2 ABCE1 PPIA ETS2 TCF7L2 ZNF521 SRP9 MALT1 LSM6 FRA10AC1 TGFBR2 KLF8 ZCCHC14 CIC TRIM38 TMEM87B IMMP1L DEK TAMALIN PCCA AMD1 RIPK1 TRIP12 NKTR SET MEOX1 AP1B1 RPL36 VRK2 SP110 ARL5A TACC1 NRN1 CHSY1 VAPA S1PR1 MYSM1 RPL37A PCNX1 CCDC85A TRIM52 STAT1 TAPBP SLC25A13 MRPL33 FBXO25 MRPS28 ZC3H18 CDC14A S100A11 ITGB1 RALA IL13RA1 LRRC8C ADAMTS10 CCDC68 RAD21 ANKRD17 CARD8 GNB1 VTA1 CDC27 ATG5 CAPRIN1 ITGB3 AIDA EXOC6 HOXB3 CD109 DESI2 PNN TMEM33 CLEC2B PDE10A PIP5K1C SKIL RRP36 UHRF2 NPAT LIFR TCF4 STRAP TAP1 TNFAIP8 TINAGL1 SPATA13 IL15 SEMA3G VPS36 CDC42BPA USP45 MROH1 KLHL5 SUB1 ARID5A SNRK SERPINB6 GTPBP2 NUAK1 DPYSL3 RPL41 MSRA PTPN4 NTHL1 RC3H2 HMOX2 CHN2 AMN1 PARP14 PLXNA2 IGF1R USP31 ZFYVE21 LRMDA TTC9C STEAP1B CNOT12 MYL12B YY1 SLC3A2 TRDMT1 PARP4 GIMAP1 NFE2L3 IGF2 TES MT-ATP6 VPS4B RPS15A CSMD1 FAM89A KLHL28 ZNF528 ZNF721 PUS7 PREX1 SELENON SF3B2 HELQ ABO CCND3 SELENOW MACO1 ZNF800 NIPAL3 MYL12A GATA6 MAPK14 CUL2 GNE SRPK1 NFATC2IP FASTKD2 TCF7L1 CDC42BPB DNAJB6 PRKRA SYNE2 ITPR2 PKP4 MYO1E KRABD5 ATP1A1 OXNAD1 EDN1 STK24 SLC25A28 CSNK2A2 VPS50 TSPAN2 SNTG2 NECTIN2 SRSF7 RHEB TTC28 SLC39A10 CD302 SRSF2 PAK2 ZNF302 TXNL1 PRKD3 OTUD6B RPS18 NUP43 TM2D3 A2M SPAG9 RELL1 CPNE8 TAFAZZIN FOCAD CDK11A RBFOX2 SUPT5H IKBKB SHANK3 RHOB DEPP1 DELE1 EIF2S1 STON1 ITM2A CMTR1 PDCD4 CDK11B UGCG MTG1 TMLHE KAT7 PHTF1 PLA2G4A FLOT1 EIF3J CDYL2 HEY1 RPS28 MARCHF8 SHROOM4 ZNF484 TNS2 AFAP1L2 MMP28 EIF3E PRORP PLEKHB2 PI4K2B THRB CSPP1 MXD4 SRP14 PTPN18 JAG2 RPSA MPPED2 ATP11C RAB3GAP1 ATF7IP2 TUSC3 IL17RA GSK3B MED4 EIF5B HNRNPA2B1 TP53I11 RBKS UBC FAU CCDC88A EEF2 PRP4K NSUN6 JOSD1 DOCK1 NR5A2 NHERF2 NONO FBXO7 RSRP1 PDGFB GJA4 CDR2 ZNF490 GABPB1 PTGR3 SYNCRIP MT-ND2 IRAK3 ZNF81 UPP1 PECAM1 ID1 GRAMD1C TM7SF3 EMC2 F8 COX20 TASOR2 CNOT6L PTMS OCIAD1 BTNL9 AQP1 SSR1 NDUFV2 RAB5A RPS11 BCL6B NEDD4 ARL6IP4 WDR48 HMGXB3 ICA1 COMMD3 COPS6 NEK3 ZNF75D INPP5D CFL1 IK DYNC1I2 ITGA5 BFAR OBI1 COQ10B TRAK1 CCDC12 PAM DDX21 VPS28 GUCY1A1 EIF1B WDR75 MRTFB ZFPM2 RNF32 SYF2 AGFG1 NLRP1 NUDC RAB11A EIF1AX CCDC191 LARS1 RAB27A CRIP1 STOX2 SMAD6 RPS2 TRIM24 TCP11L2 EXOC1 FES RPS24 ODF2L RPS3 ELK4 ITGA3 ABHD6 WDFY1 CHMP4B MTMR14 FDPS ACE EIF2AK2 SAMD12 DIAPH1 TCN2 MIS18BP1 SYNJ2 WSB1 ABHD18 EXOC4 ABCC4 SERINC3 RPH3AL ALPK1 CAMK2D GABPA ENTPD1 NFE2L1 KRAS TAGLN2 PALMD CD40 PPARG GNAI2 RANBP9 USP15 KLHL2 ATP6V1A SNCAIP ATOSA PLSCR1 ZNF33B MSI2 RFX2 BCAM PIAS2 TMTC3 CTSS MT-ND4L RPL9 GRN ATP13A3 AFTPH DIPK2B NDUFS2 PLLP ABCG1 TP53 PTGES3 PAK4 DNM2 PTPN12 LIMA1 NUCLEOLIN SP140L PPP4R3B GNPDA2 SLC37A1 WDR82 NUP93 CCAR2 SARAF DHX38 RPS17 ARFGEF1 MINDY3 ERP44 HLA-A DTNB NOTCH1 RPL21 ITGAV MT-ND1 ANGEL2 RPS6KA2 DDX27 G3BP1 BLOC1S5 MIDN FAM204A HLA-DRB1 MTMR12 MCL1 POT1 ELN CFLAR IFIH1 MTMR9 SLCO2A1 ENTREP1 COX17 FEM1C NLRC5 SLC35E4 CTNNA1 IFI16 THSD7A ASRGL1 NALF1 POLR1C MCPH1 VWF ZNF438 ZNF331 TXNDC12 RCOR1 LEO1 MARCHF2 TAOK2 UVRAG MYO5C TMEM243 PSMA3 RPL17 RPIA ZNF366 RTCB GJA5 RBM17 INTS3 SPAG1 TMEM39A BCAP29 MAGI3 APLP2 YBX3 M6PR PTTG1IP CD151 GIT2 UTY CD74 KIAA1671 DDX24 PNRC1 DBNL MGAT4A ANKRD27 ARHGEF12 SEL1L3 UBE2Z RNF144B MAP4 TMEM267 NDUFV1 ORMDL1 BMP6 VPS4A ATP5F1E WASF2 UGGT1 LDLRAD4 HERPUD1 RER1 TBC1D22A UBP1 ERC1 AMMECR1 CYB5B HNRNPH3 CTNNB1 FAM217A NUMB ABLIM3 LEPROTL1 GNL3 GSTK1 PLCG1 MYRIP TMTC1 HLA-F DECR1 G3BP2 MEF2C
Column: 41467_2025_62964_MOESM5_ESM.xlsx-artEC-gene

Paper: PMC12375038 (part 6 of 17)
